Paper: PMC7043793
Gene lists read by software from the paper's tables and supplementary files (Rummagene). Names were converted to human gene symbols, whatever the organism studied; row order is not kept.

Column: pgen.1008590.s030.xlsx-dlg1_Diff_Exp-Unnamed_6
Caption: **S3 File**  Transcriptome analysis of flies with knockdown of homologs of 3q29 genes.This file lists all differentially expressed genes from RNA sequencing of flies with Elav-GAL4 RNAi knockdown of homologs of 3q29 genes, as defined by log-fold change >1 or < -1 and false discovery rate (FDR) <0.05 (Benjamini-Hochberg correction). Human homologs identified using DIOPT are included for each differentially-expressed fly gene. The file also includes enriched Gene Ontology (GO) terms (p<0.05, Fisher’s Exact test with Benjamini-Hochberg correction) for each set of differentially-expressed fly genes, as well as lists of GO terms enriched among their corresponding human homologs.(XLSX)  Click here for additional data file
Genes (66): ABCG1, ABCG2, ADGRG7, ALPL, APOD, ATP5IF1, BBOX1, BCAT1, BKGD, C1GALT1, CLEC4G, CNGA2, COL4A1, COL4A6, CRYL1, CYP24A1, CYP4V2, DCPH1, DRC8, ELOVL7, ENDOG, ESPL1, EVX2, FAAH2, FANCI, FASN, FIBCD1, GPCPD1, GRINA, HNRNPA1, HPGD, HSPA1A, LARP6, LIPC, LIPG, LITAF, LRMDA, LRP3, LYZ, MAN1A2, METTL6, MGST1, NENF, NINJ2, NKX2-2, NT5E, OTOG, OTOP3, PAPLN, PCK2, PEBP1, PLA2G3, PLSCR1, PRKG1, PTER, RNF185, SLC22A3, SLC3A1, SLC6A1, SPSB3, SUSD2, TBXAS1, TSPAN9, UBB, UGT1A3, UGT2B10

Column: pgen.1008590.s030.xlsx-Fsn_Diff_Exp-DIOPT_human_orthologs
Genes (84): ABCC4, ABCG2, ACY1, ALDH2, ASL, ASS1, ATP1B1, BBX, C19orf12, CES1, CFAP91, CHIA, CIMIP2B, CKM, CRISPLD2, CRYL1, CYP24A1, CYP27A1, CYP46A1, DAW1, DCXR, DHDH, DNAI1, DNAJC4, DRC5, EED, EFHC2, EGR2, EPPIN-WFDC6, EVX2, GCAT, GNMT, GNS, HNRNPA1, HPGD, HSD17B14, HSP90AB1, HSPA1A, HSPB2, IQUB, KCNK18, KDM1B, LARP6, LIPA, LIPG, LIPH, LIPT1, METTL6, MGST1, MYORG, NBEA, NENF, NINJ2, NPC2, NR4A2, NUP42, NWD2, NXF1, PCK2, PEBP1, PGLYRP4, PLPP2, PRKG1, PTER, PYCR1, QDPR, RAD51C, SCPEP1, SEPTIN11, SKP1, SLC30A2, SLC30A3, SLC71A1, SORD, SPSB3, SRR, STX1A, TBXAS1, TGIF1, TWIST1, UBXN2A, UPP1, VDAC3, VNN1

Column: pgen.1008590.s030.xlsx-Cbp20_Diff_Exp-DIOPT_human_orthologs
Genes (117): ABCG1, ABCG2, ACADSB, ACE, ACSBG2, AGXT, ALDH18A1, AMT, AMY2B, ARSI, ASL, ATIC, ATP5IF1, ATP6V1D, BBOX1, CD36, CD63, CDO1, CHIT1, COL9A1, COTL1, CRYL1, CYGB, CYP24A1, CYP27A1, CYP4V2, DCXR, DGAT1, DHDH, DHRS11, DNAH5, DYNC1I1, DYNC1I2, ENDOU, ERMP1, FBP2, FGGY, FIBCD1, GALM, GALNT10, GALNTL6, GALT, GART, GCAT, GCK, GCM2, GGCT, GLDC, GPCPD1, GRID1, HAO1, HIBADH, HSD17B14, HSPA1A, HSPB2, HYI, IYD, KCNAB2, KEL, KIAA0825, KLHL5, LIPG, LRRC20, MGST1, MPC2, MSX2, MTHFD1, MUC17, MYO1C, NCBP2, NINJ2, NME9, NOX5, NPC2, NR6A1, NWD2, OAT, ODC1, PAH, PAICS, PEBP1, PHEX, PI15, PIGN, PLA2G3, PNP, PRDX6, PSMC5, PTER, PYCR1, RGN, RIDA, RNF212B, SARDH, SCPEP1, SELENBP1, SERPINI1, SLC17A5, SLC5A8, SORD, SPINT1, SPR, SRR, ST20-MTHFS, STOML3, SV2C, TBXAS1, TDO2, TKT, TMEM135, TMLHE, TPO, TRHDE, UGT1A3, UPP1, UST, WIF1

Column: pgen.1008590.s030.xlsx-Pak_Diff_Exp-DIOPT_human_orthologs
Genes (28): ABCA3, ABCG2, ACSBG2, ACTG2, ADGRG7, AKR1A1, BBOX1, BCAT1, CLEC4D, CYP4V2, DYNC1I1, DYNC1I2, HSD17B14, HSPA1A, KIAA0825, LARP6, MEP1B, MSX2, MYORG, NOP58, NR4A2, PHYHD1, PISD, PNLIP, POTEF, SLC17A5, TMEM135, ZWILCH

Column: pgen.1008590.s030.xlsx-Cbp20-dlg1_Diff_Exp-DIOPT_human_orthologs
Genes (56): ABCA3, ABCC4, ABCG2, ACY1, ADGRG7, ALKBH7, ALPL, ATP5IF1, ATP6V1D, BAZ1A, CHDH, CYP46A1, CYP4V2, DHRS11, DYNC1I1, DYNC1I2, ENDOG, ESPL1, FAM161A, GEN1, GRID1, HNRNPA1, HSD17B14, HSPA1A, HSPB2, KCMF1, KDM1B, KIAA0825, LARP6, LIPC, LIPG, LRMDA, MEP1B, MGST1, MRPL37, MUC17, MYORG, NCBP2, NME9, NPC2, P4HA1, P4HA3, PEBP1, PGLYRP1, PIGN, PLB1, PLPP1, RNF185, SARDH, SLC26A11, SLC3A1, SPINK6, SV2C, TBC1D19, TLR7, UBB

Column: pgen.1008590.s030.xlsx-Cbp20-Fsn_Diff_Exp-DIOPT_human_orthologs
Genes (112): ABCA3, ABCC4, ABCG2, ACTG2, ACY1, ADGRG7, AKR1A1, ALPL, ANAPC7, ANLN, APC2, ASIC2, ASPM, ATP6V1D, BBS4, C19orf12, CANX, CCNA2, CCNB1, CCNE1, CDC25A, CDK1, CDX2, CHDH, CHEK2, CLSPN, CROCC, CTDSP1, CYP46A1, DBR1, DHRS11, DNAAF3, DNAH10, DNAH5, DYNC1I2, ENDOG, ENY2, ESPL1, FASN, FKBP6, FRRS1, GCNA, GEN1, GRXCR1, HNRNPA1, HSD17B14, HSPA1A, HSPB2, KDM1B, KIAA0825, KIF18A, KPNA2, LARP6, LIPG, MAD2L1, MAD2L1BP, MAPRE2, MARF1, MASTL, MCM10, MCMDC2, MGST1, MSX2, MUC17, MYL11, MYORG, NCBP2, NDC80, NME9, NWD2, NXF1, ORC1, P4HA1, P4HA3, PAX9, PEBP1, PGLYRP1, PHF7, PIF1, PIGN, PIWIL1, PIWIL2, PLB1, POTEF, PRC1, PRSS12, PTER, RACGAP1, RB1, RET, RNASEH2A, RNF185, RNF212B, SARDH, SKP1, SLC26A11, SLC5A5, SPATA6L, SPINK6, SV2C, TBC1D19, TDRD12, TDRD9, TENT2, TENT4A, TMBIM1, TRPV5, TUBA1A, TUBAL3, UBB, UGT1A3, WIF1

Column: pgen.1008590.s031.xlsx-NDD_apoptosis_genes-S4_File_List_of_candidate_neurodevelopmental_genes_with_apoptosis_function
Caption: **S4 File**  List of candidate neurodevelopmental genes with apoptosis function.This file lists 525 candidate neurodevelopmental genes that are annotated for apoptosis GO terms, including their membership within pathogenic CNV regions.(XLSX)  Click here for additional data file
Genes (524): AARS1, AATF, ABL1, ABR, ACTN1, ACTN2, ACTN4, ACVR1, ADA, ADAR, ADNP, ADORA2A, AGAP2, AGO4, AGTR2, AHI1, AIFM1, AIFM2, AIFM3, AIMP1, AIPL1, AKT1, AKT2, AKTIP, ALDH1A2, ALDH1A3, ALX3, ALX4, ANKRD1, ANXA1, ANXA5, ANXA6, APBB1, APH1A, APOE, AR, ARHGDIA, ARHGEF11, ARHGEF18, ARHGEF2, ARHGEF3, ARHGEF6, ARHGEF9, ARNT2, ASCL1, ASNS, ATAD3A, ATM, ATN1, AXIN1, AXL, BAG3, BCAP31, BCL2L11, BCL7B, BIN1, BIRC6, BMP2, BMP4, BMPR1B, BNIP1, BOK, BRAF, BRAT1, BRCA1, BRCA2, BUB1B, C1QBP, CACNA1A, CADM1, CAMK2A, CAMK2D, CAPN10, CARD11, CARD6, CASP2, CASP4, CAV1, CBL, CCND2, CD14, CD38, CDCA7, CDIP1, CDK5, CECR2, CFL1, CHD8, CHM, CIT, CLN3, CLSPN, CLU, CNR1, COA8, COL18A1, COL2A1, COL4A3, COMP, CORO1A, CPEB4, CRADD, CREB1, CREBBP, CRIPTO, CRYAA, CRYAB, CRYBA1, CSE1L, CSNK2A1, CTNNA1, CTNNB1, CUL3, CXCL12, CYP1B1, DAB2IP, DCC, DDX3X, DHCR24, DHODH, DICER1, DIP2A, DMPK, DNAJA1, DNAJA3, DNAJB6, DNM2, DNMT3A, DOCK1, DOCK8, DPF2, DYNLL1, DYNLL2, EDAR, EDN1, EDNRB, EEF1A2, EEF2K, EIF2AK3, ELMO2, EN2, EP300, EPB41L3, EPHA2, EPHA7, ERBB3, ERBB4, ERCC2, ERCC3, ERCC5, ERCC6, EYA1, EYA2, FGA, FGD1, FGD4, FGF10, FGFR1, FGFR2, FGFR3, FHIT, FKBP8, FLNA, FLT4, FMN2, FNIP1, FOXC1, FOXC2, FOXE3, FOXL2, FOXP1, FRS2, FXR1, FYN, FZD5, FZD9, GABRA5, GABRB2, GABRB3, GAPDH, GAS2, GATA6, GDF1, GDF3, GDF5, GDF6, GFRAL, GJA1, GLI2, GLI3, GLO1, GNA13, GNB1, GPI, GPX1, GRAMD4, GREM1, GRID2, GRIK2, GRIK5, GRIN1, GRIN2A, GSK3B, GSN, HAX1, HCK, HDAC4, HIC1, HINT1, HIP1, HIPK2, HMGCR, HNF1B, HNRNPK, HRAS, HSP90AB1, HSPA5, HSPA9, HSPB1, HSPD1, HSPH1, HTRA2, IFT57, IGBP1, IGF1, IGF1R, IHH, IKBKG, IL2, INHBA, IRS2, ITCH, ITGA6, ITM2C, ITPR1, ITSN1, JAK3, KCNB1, KCNMA1, KDM1A, KDM2B, KIF14, KITLG, KLF11, KLHL20, KMT2A, KPNA1, KPNB1, KRAS, KRIT1, KRT20, LDHA, LEFTY2, LEP, LHX3, LHX4, LIG4, LMNA, LRP1, LRP5, LRP6, LYN, MAEL, MAP2K4, MAP3K1, MAP3K7, MAPK1, MAPK3, MAPK8, MAPT, MECOM, MECP2, MEF2C, MEGF10, MGMT, MIF, MITF, MNT, MPV17L, MRE11, MSX1, MSX2, MTCH2, MTDH, MTOR, MYO18A, NAA15, NAA16, NAA35, NACC2, NBN, NCF1, NCKAP1, NCOA1, NDUFA13, NDUFS1, NDUFS3, NEFL, NF1, NGEF, NHERF1, NKX2-5, NKX3-2, NLRP1, NME1, NME8, NODAL, NOG, NONO, NOS3, NOTCH1, NOTCH2, NR4A2, NTRK1, NTRK2, NTRK3, NUP62, OBSCN, OGT, OPA1, OXR1, P4HB, PACS2, PAK1, PAK2, PAK3, PAK6, PALB2, PARP1, PAX2, PAX3, PAX8, PCGF2, PDCD1, PDCD10, PDCD6IP, PDE3A, PDGFRB, PDK2, PEA15, PGAP2, PHB1, PHB2, PHIP, PHLDA1, PIGT, PIK3CA, PIK3CG, PIK3R1, PIN1, PITX3, PKHD1, PLA2G6, PLAUR, PLEKHG5, PML, POR, PPARGC1A, PPM1F, PPP1CA, PPP2CA, PPP2R1A, PPP2R1B, PPP2R2B, PPT1, PRDX2, PREX1, PRKAA1, PRKCA, PRKCB, PRKCG, PRKD1, PRKDC, PRKN, PRODH, PROP1, PRUNE2, PTEN, PTGS2, PTH, PTK2B, PUF60, PYCARD, RAC1, RAD21, RAF1, RAPGEF2, RAPSN, RARB, RARG, RASA1, RASSF5, RB1CC1, RBM10, RET, RGCC, RGL2, ROBO2, RPS3, RPS6KA2, RPS6KA3, RRM2B, RTN4, RYR2, SAP30BP, SCN2A, SCRIB, SCRT2, SEMA5A, SERPINE1, SET, SFN, SGPL1, SHH, SIK1, SIN3A, SIX1, SIX3, SLC25A27, SLC25A4, SLC25A5, SLC25A6, SLTM, SMAD3, SMAD6, SMO, SMPD1, SOD1, SON, SOS1, SOX10, SOX2, SOX4, SOX9, SPHK2, SPN, SRC, SRPK2, SRSF6, STAMBP, STAR, STAT5B, STIL, STING1, STK40, STXBP1, SYNGAP1, SYVN1, TAF9, TAOK1, TAOK2, TBX1, TBX3, TBX5, TCF7L2, TCP1, TCTN3, TEK, TERT, TFAP2A, TFAP2B, TFAP2D, TGFB1, TGFB2, TGFB3, TGFBR1, TGFBR2, TGM2, THBS1, THOC6, THRA, TLR3, TMEM219, TNFAIP1, TNFAIP8, TNFRSF25, TP63, TRAF7, TRAIP, TRAP1, TRIM2, TRIM32, TRIO, TSC2, TWIST1, TWIST2, TXNIP, UACA, UBC, UBE2V2, UBE2Z, UBQLN1, UFL1, UFM1, USP27X, USP28, VCP, VDAC1, VDAC2, VDR, VIL1, VPS35, WDR35, WNK3, WNT10B, WNT4, WNT5A, WNT7A, WRN, WT1, WWOX, XPA, YAP1, YARS1, YWHAB, YWHAE, YWHAG, YWHAH, YWHAQ, YWHAZ, ZBTB16, ZMYND11, ZNF385A, ZNF385B

Column: pgen.1008590.s032.xlsx-Figure_4-Figure_4C_Average_connectivity_of_CNV_genes_in_human_brain-specific_network
Caption: **S5 File**  Statistical analysis of experimental data.This file shows all statistical information (sample size, mean/median/standard deviation of datasets, Shapiro-Wilk test statistics for normality, controls used, test statistics, p-values, confidence intervals, and Benjamini-Hochberg FDR corrections) for all data presented in the main and supplemental figures. Statistical information for ANOVA tests includes factors, degrees of freedom, test statistics, and post-hoc pairwise t-tests with Benjamini-Hochberg correction.(XLSX)  Click here for additional data file
Genes (15): BDH1, CEP19, DLG1, FBXO45, MELTF, NCBP2, PAK2, PCYT1A, PIGX, PIGZ, SENP5, TFRC, TM4SF19, UBXN7, WDR53

Column: pgen.1008590.s028.xlsx-Sheet1-S1_File_Pathogenicity_metrics_mutations_in_disease_cohorts_and_biological_functions_of_3q29_genes
Caption: **S1 File**  Pathogenicity metrics, mutations in disease cohorts, and biological functions of 3q29 genes.3q29 genes with Residual Variation Intolerance Scores (RVIS) <20th percentile [124] or probability of Loss-of-function Intolerant (pLI) scores >0.9 [125] are considered to be potentially pathogenic in humans and are shaded in gray. Mutations within 3q29 genes identified in disease cohorts were curated from three databases: denovo-db v.1.6.1 [75], GeneBook database (http://atgu.mgh.harvard.edu/~spurcell/genebook/genebook.cgi), and SFARI Gene [77]. Molecular functions for 3q29 genes were derived from RefSeq, UniProtKB and Gene Ontology (GO) individual gene summaries [126–128], and GO-SLIM terms for human genes and fly homologs were curated from PantherDB [101]. Annotations for cell cycle/apoptosis and neuronal function were derived from GO Biological Process annotations for each gene.(XLSX)  Click here for additional data file
Genes (21): BDH1, CEP19, DLG1, DYNLT2B, FBXO45, MELTF, NCBP2, NRROS, PAK2, PCYT1A, PIGX, PIGZ, RNF168, SENP5, SLC51A, SMCO1, TFRC, TM4SF19, UBXN7, WDR53, ZDHHC19
